Paper: PMC13777667
Gene lists read by software from the paper's tables and supplementary files (Rummagene). Names were converted to human gene symbols, whatever the organism studied; row order is not kept.

Column: SupplementaryFile1.docx-0-Panel_for_the_phenotypic_detection_of_T-cell_subsets
Genes (7): CCR7, CD27, CD28, CD38, CD4, CD8A, PTPRC
